Paper: PMC13585514
Source: Rummagene, which extracts columns of genes from supplementary tables. Genes are given as human symbols even where the study used another organism, and not in the table's order.

Column: Table_1.XLSX-S4_Bridge_Adjudication-Supplementary_Table_S4_Chronologically_organized_study-level_bridge_adjudication_for_the_30_unique_studies
Genes (16): FAU RPS13 RPS15 RPS16 RPS17 RPS18 RPS19 RPS20 RPS21 RPS23 RPS24 RPS25 RPS26 RPS27 RPS28 RPS29
